Source: Rummagene, which extracts columns of genes from supplementary tables. Genes are given as human symbols even where the study used another organism, and not in the table's order.

Genes (50): PTPRM, LIN28A, NKAIN3, PARD3B, RBFOX1, HTR1B, NEBL, LPIN1, DAOA, NR3C2, GCNT1, ZDHHC21, MYH13, MATN2, KCNK5, B4GALT6, KRT7, PDLIM5, NIPSNAP1, FOXP1, CD82, GYPC, CDH13, RIMBP2, RPL3L, ZNF33B, CDYL, GRK5, MYOM3, PCDH18, MAGI2, NSMCE3, DSCAM, ALK, MRPL22, FBXO32, WLS, BTG1, CDH10, ZNF71, THOC5, RFK, WFDC5, DNAH7, GPR6, BCKDHB, SEMA6D, SORCS2, GRIA3, NARS2
Column: nihms394558.nxml--Unnamed_8
Caption: SNPs with the most significant associations with the four outcome phenotypes are listed in **Table 2**  Top 25 association results for each of the four outcomes: response at eight weeks and last-visit and remission at eight weeks and last visit (based on logistic regression adjusting for four eigenvectors)GeneRFKGCNT1CDYLLPIN1FAM77DCDH10DSCAMKCNK5C22orf19SEMA6DMYOM3B4GALT6CD82C8orf78BCKDHBALKNIPSNAP1DAOAA2BP1C21orf94C10orf113GYPCMYH13FLJ11235ZDHHC21LOC388965NR3C2PDLIM5GRIA3CDH13KRT7WFDC5FOXP1KRTHB1HTR1BGRK5NARS2BTG1ZNF11BSORCS2PTPRMFLJ22624LOC400145GPR177DNAH7RPL3LMRPL22PCDH18LOC100128442RIMBP2FBXO32ZNF71GPR6MAGI2UNQ9370MATN2NDNL2ALS2CR19LIN28

Paper: PMC3941038
